Paper: PMC9207509
Source: Rummagene, which extracts columns of genes from supplementary tables. Genes are given as human symbols even where the study used another organism, and not in the table's order.

Column: DataSheet_1.docx-1-From
Caption: 317 had available survival data. Detailed clinical information of each dataset is provided in **Table S1**  Click here for additional data file
Genes (14): RBM15B, IGF2BP1, CBLL1, ZC3H13, VIRMA, YTHDF2, HNRNPA2B1, ELAVL1, HNRNPC, METTL14, LRPPRC, WTAP, YTHDC1, ALKBH5

Column: DataSheet_1.docx-1-To
Caption: 317 had available survival data. Detailed clinical information of each dataset is provided in **Table S1**  Click here for additional data file
Genes (13): METTL14, IGF2BP1, CBLL1, VIRMA, METTL3, RBM15, HNRNPA2B1, ELAVL1, ZC3H13, WTAP, YTHDC1, LRPPRC, ALKBH5

Column: DataSheet_1.docx-3-A1BG
Caption: 317 had available survival data. Detailed clinical information of each dataset is provided in **Table S1**  Click here for additional data file
Genes (147): ARGLU1, AKT3, ARRDC4, AGMAT, ACAD10, ABCB1, ACTB, ANKRD35, ARHGAP1, ARID4A, ALDH18A1, ACOT8, ANKRD53, AHCTF1, AFAP1L2, APOA5, AGR2, ACP6, ANO9, ANAPC5, ALKBH5, ASNS, AP1G1, AKIRIN2, ACP4, ALDOA, ANKRD28, ADNP, ARHGAP30, ARSA, ABI3BP, AMIGO1, ARL16, ADAMTS8, ADAD2, ADAP2, GPAT4, ACSS1, APBB1IP, ASB1, AMDHD1, ANKRD22, ABHD10, ANAPC4, ARID2, AMMECR1, AAGAB, ABCC4, ADAMTS1, ARL8A, AGAP6, ARPC5L, ASPRV1, AKIRIN1, ABHD15, ADPRS, ABTB1, APEH, AGBL5, ARL8B, ALKBH6, ANKS4B, ANO6, ANKRD23, ADAMTSL5, ARAP1, ANKRD54, ANKFY1, ADPRH, ASCC3, ASB12, AMMECR1L, APIP, ACAP3, ANK2, ALG9, ARFGEF2, ADAM22, ACTR3, ACRBP, ALG5, AKAP8L, NAXE, ACSS3, ARSG, ARF3, ARMC8, AKAP10, ARIH2, ACAA2, AP4B1, AASDH, ACBD6, AKTIP, AHI1, ARMC5, AKAP5, ANKRD52, ARHGAP5, ASCL2, ACTR6, ALS2, ARRDC3, ACSS2, ANKRD16, ANXA1, ABCC3, ABI2, ARID1B, ALG13, ANLN, ASH1L, ANKRD13A, ABCC11, ARF1, ANKRD40, ARRDC1, ASAP1, ADPGK, ADAM7, ARMC9, AGAP2, ALKBH2, ABHD14B, ARX, ABCC9, ADSS2, APTX, AGR3, ABI3, ADAM33, AKAP13, ASXL1, ADAM11, ADAMTS10, ARHGEF12, ACTR2, ABCB10, ADD1, ANKRD10, APEX2, AIDA, ANKRD24, ANGPTL4, ANKS6, ARHGAP21, ANKIB1

Column: DataSheet_1.docx-3-ASXL2
Caption: 317 had available survival data. Detailed clinical information of each dataset is provided in **Table S1**  Click here for additional data file
Genes (144): BRD4, ATXN7L1, ATF7, CFAP157, CABLES2, C19orf44, BANP, SPRING1, ATF7IP, CA10, ATP5MC3, BOC, C2orf68, CFAP298, BCL11B, B2M, ARK2N, ATXN7, ATPAF1, BOLL, BUD13, STUM, NKAPD1, ATG16L2, CACNA1D, PHAF1, C16orf89, LTAP1, BRPF3, AURKAIP1, ATL3, ATXN1, CDIN1, CALCOCO2, CIMIP2C, C6orf136, BASP1, EPOP, HAPSTR1, MTRES1, AVIL, CAMKK1, HDIP1, BIRC3, BOLA3, BCL2L12, BDNF, BACE2, C2CD3, B3GLCT, BAG5, BHMT2, CAMK2G, C1QTNF7, C11orf86, CACNG4, C19orf25, C12orf57, ATP6V1C1, ATP6V1G1, ATF7IP2, BEX5, BBS5, ATP1B3, C1orf122, BEND3, C5orf15, ATP5IF1, BEX2, C8orf76, CACNA1C, RLIG1, ATP6V1D, C1orf162, B4GALNT4, B3GNT9, BNC2, CFAP96, CFAP20DC, BSND, ATAD3C, BCL2L13, BTD, NDUFAF8, C1orf87, CAB39, CAB39L, C10orf88, CALD1, BAHCC1, BCORL1, ATP13A4, BCO2, CCDC32, C18orf21, BBS1, DORIP1, ABHD18, TSLIG2, BRI3, FAM241B, BIRC6, CFAP126, CBARP, BARD1, C1GALT1, ATG4C, BMP8B, ATP6V0A2, BRD7, BKGD, FAAP100, ATAD1, ATF6, BNIP2, ATAD2B, C22orf39, CFAP107, BCL2L14, AVL9, BCLAF1, C9orf40, FSAF1, C5orf34, TEX44, BUB3, C20orf144, BOLA2, B3GNT8, BCR, METTL26, MTNAP1, ATXN7L2, C17orf100, UQCC3, ATXN3, ATP2A2, HIKESHI, BCDIN3D, LRMDA, BAD, C12orf76, NCBP3, BANF2

Column: DataSheet_1.docx-3-CAMSAP1
Caption: 317 had available survival data. Detailed clinical information of each dataset is provided in **Table S1**  Click here for additional data file
Genes (148): CCT5, CD5, CDYL2, CCNI, CCBE1, CLYBL, CHMP4C, CC2D2A, CCDC43, CDCA3, CDH11, CDADC1, CHCHD3, CATSPER3, COQ5, CCL26, CPLX2, CKAP2L, CLINT1, CDK9, CCNJ, COG8, CCDC6, CCNT1, CCDC50, CHD1L, CLEC14A, COPS4, CARD8, CMKLR1, CEBPG, CNKSR2, CBX4, DRC7, COX15, COL4A4, CLPTM1L, CFAP263, COG5, CHID1, CKAP4, CLDN18, ODAD3, CNPY3, CBX5, CPD, CCDC117, COPZ2, BICDL1, CCDC88A, COMMD7, CCDC59, COX7B, CASD1, CNOT3, CHD1, CHST14, CD84, COX19, CAPS, CHORDC1, CENPK, CFAP65, COG3, CGA, COMTD1, CEPT1, CNOT6L, CENPL, CDKL3, CLOCK, COPS7B, CDC42EP5, CD276, CHCHD10, COPB2, COMMD10, COQ2, CERT1, CHCHD5, CCNE1, CISD3, CAPS2, CCDC77, CORO1C, CLPX, CCDC134, CLDND1, CHMP4B, CFC1, CPAP, CHTF8, COTL1, UTP4, CDCA5, COX5A, CARD11, CDKN2B, IFT38, CBLB, CCDC136, CENATAC, CASP14, COL22A1, CLDN12, COX18, CMIP, CDH24, CCDC88C, CCNB2, CLEC4E, CCDC14, CFAP36, CCNL2, CLSPN, CARD14, CISD2, CARS1, CIAO1, CBR4, CPM, CDC34, CMTM5, CARD18, CFLAR, CMBL, CEP250, CDC42, CFAP58, VPS50, CCDC97, CHD2, CDC42SE1, CD53, CLIP3, CLDN23, CLNS1A, CCDC88B, CLDND2, CD109, COL9A2, CDC23, CARS2, CNDP2, CD48, CENPN, CD47, CDS1

Column: DataSheet_1.docx-3-CPNE2
Caption: 317 had available survival data. Detailed clinical information of each dataset is provided in **Table S1**  Click here for additional data file
Genes (146): DNAJC3, DIP2A, DERL2, DZIP1L, EAF1, CRBN, CTNNB1, DEFB127, DMXL1, CRYZL1, CSTB, DNAJA2, CRYGS, CWF19L1, CYB561D1, PJVK, CUL1, DIPK2B, CYB561D2, DISP2, DDIT4L, DEDD2, DAB2IP, DCBLD1, DDR2, CWC22, DNAJC9, DNHD1, ECHDC1, CTU2, DCAF7, DENND1B, CTSB, DAAM1, DCBLD2, CYP4F22, DDX55, DDX51, DNAJC21, DHX33, CUEDC1, DOCK1, DNAJC30, CTSS, CRTC3, DDX46, DOCK11, CYBB, CRIPT, DNTTIP1, CUL7, DDX49, DNAH9, DIS3, MIA2, DPYSL3, DHRS13, DYNLL2, DTWD2, DBF4B, DNMT3A, DPP9, DDX5, DTL, DDX54, CXorf38, DCP1B, DCP2, DCAF16, CYB5D1, CRTC2, CPSF2, DPP3, DLL3, DCUN1D3, DGKZ, DLL4, DDX31, DHX57, EDEM3, DLX1, CYP19A1, EDN1, DKK3, CXXC5, DDX20, DIS3L2, DOK3, DEF8, CYSLTR1, DYNC1LI1, EBF1, DOCK8, CPSF3, DDX6, DPYSL5, DUSP28, CRB1, CYTH2, CSTF3, DCTN2, DCAKD, CYTH3, CWC15, CPPED1, DSCAM, CRLS1, DUSP18, DENND4C, CUL9, DEPDC7, DAZAP2, DGKK, DNAJB11, CROT, DTD1, DISP1, DEFB123, DNAJC18, DAPK3, DPP7, DNAJC27, DLG1, DCTN5, CTSC, DNAJC1, DGKE, CRX, DHRS7, DDI1, DYRK1A, DYM, DHDDS, CRIM1, DACH2, CPXM2, DST, DSEL, DHX37, DGKH, DLC1, DUSP15, DDX56, CPT1C, DMRT2, DUOXA2

Column: DataSheet_1.docx-3-EEF2
Caption: 317 had available survival data. Detailed clinical information of each dataset is provided in **Table S1**  Click here for additional data file
Genes (145): EEFSEC, ESF1, EXOC8, EIF4EBP2, FAM110A, SACK1F, EPC1, FLCN, ELF2, EPB41L4B, FAF1, EIF4G2, PHETA1, CIMIP2B, FAM161B, FLVCR2, FAM187B, FHIP2B, ELMOD3, EFR3B, FCHO2, EIF4E2, FGA, FBXL19, CIAO2A, ERGIC1, ELAVL3, FANCA, FAM24A, FGFR1, FANCC, EML4, ENTPD5, FBXO33, FKBP5, TSLIG3B, FAM168B, EIF2AK2, EXOSC6, EXOC4, FLYWCH1, FLVCR1, EPB41L1, HYCC1, FOXA3, FCRL1, EXOC3, EIF2S3, FBLN7, RFLNB, FAM91A1, FAM167A, ETNK1, MINDY2, VCF1, FOLR2, EHF, FBRS, FAM162A, ERCC2, FNDC7, SIRAL2, EXD3, FBXL6, FAM24B, ABRAXAS1, FBXO38, LRATD1, EXOSC1, EMP1, ELAVL1, EIF1, EPS8L2, EVX1, TSLIG3A, F7, FAHD2A, EID3, FBXW8, CALHM6, FLI1, FANCD2, EPB41L4A, EPM2AIP1, FAM43A, FHIP2A, FAM114A1, EIF1AD, FAM81B, EPS15L1, ERP27, F11R, CCNQ, ELOVL3, FIZ1, ERG, ENO1, EIF3C, ELP3, FFAR1, ERGIC2, EXOC6B, FGFRL1, EFNA5, FGF19, FHIP1B, EIF3M, ESRRB, EEIG1, FER, FDX2, FAAH2, FBXO3, FAM149B1, FBXO31, FAM120B, FBXL12, FAM76A, FBXO15, FADS2, FCRLA, ENSA, EPHA4, FAM110B, FANCM, MCRIP2, EYS, TSLIG3C, ERF, FAM47C, MINDY1, EIF3K, FNBP1, FNIP2, FOSL2, ENPP7, EGR1, ELK4, FANK1, SHISAL2A, RAMAC, FGF18, CALHM5, FAM174A, FAM76B

Column: DataSheet_1.docx-3-FOXK1
Caption: 317 had available survival data. Detailed clinical information of each dataset is provided in **Table S1**  Click here for additional data file
Genes (149): HHLA1, FYB1, GGT6, FOXRED1, GHRL, FUNDC1, HEXIM2, FOXN2, HNF4A, JPT1, GDNF, GNPNAT1, FXR1, HM13, GNG7, GUCY1A1, GLG1, HOMEZ, GOLGA7B, FOXP3, GATC, GATM, GABPB2, FRMD8, GSK3B, GATA6, GAB1, HAS3, GTPBP1, GADD45GIP1, HBS1L, GATAD2A, GPIHBP1, HDAC11, HNRNPK, GBP5, GFI1B, HP1BP3, GPR158, FOXO1, HERPUD2, GSX1, HIRIP3, GBP4, GRIN2B, GPR155, HEPACAM2, GALK2, FRZB, HNRNPUL2, GRAMD1A, HS2ST1, HCFC2, GLIS3, HIPK2, HNRNPA2B1, HAGHL, GRIN3A, HMX2, HIGD1A, HECW1, GPD2, HNRNPR, H6PD, GLS, HIVEP2, HMGCLL1, GJA5, GATAD1, HACE1, GUSB, GLTP, HELZ, GLYAT, HMBOX1, GALK1, HDAC4, HORMAD1, GTPBP8, GTSE1, GRIPAP1, HECTD1, GFM1, H4C8, GTF3C4, HSF5, GSG1, GPHA2, HNRNPC, GIMAP7, GTF2H5, GOLGA2, GGT7, GMIP, GTF3A, GJC1, GRIN2A, GPRIN3, HEATR1, HSD17B1, GPR68, GNAS, GDE1, GALNT10, ADGRF3, GORASP1, HDAC7, HNF4G, HSPA14, GMCL1, SLC71A2, GPR83, GNG12, GPR180, GPX8, GEMIN8, GPR39, FPR3, GMDS, GPX2, HINT1, HOXB1, GLIPR1L1, GOPC, GPSM1, HOXA3, GIMAP1, HES4, FSTL1, GTF3C3, GHSR, GAPVD1, GBP1, GNAI1, GDI2, GRB2, HIBADH, GALM, GRPEL2, SLC71A1, FYTTD1, HEXA, GFRA1, HDHD2, GEMIN6, GATAD2B, GLYCTK, GUCA1C, GLI3

Column: DataSheet_1.docx-3-HSPA1L
Caption: 317 had available survival data. Detailed clinical information of each dataset is provided in **Table S1**  Click here for additional data file
Genes (147): IPO5, IPMK, ILDR1, KRIT1, KDM2B, MYORG, KLHDC8B, IL17RC, KLF9, L2HGDH, LCP2, INTS10, IRF2BP2, JAK3, KHDRBS3, KRI1, LARS1, KATNB1, IFNGR1, ITGB2, KLHL15, NHSL3, IL34, KCNQ4, LDB2, IFRD1, KHDC4, IQGAP3, KIF1B, JOSD2, IFT81, FAM234A, KLHL36, IL20RA, JAGN1, KCTD1, ING1, KCNK3, KLF7, KIAA2013, DELE1, ITPRIP, IFI27L2, LACTB, IRX3, JMY, KITLG, ITGB1BP1, KPNA5, JAM3, IGSF6, KIF26B, KIFC2, KBTBD2, JDP2, INPP5F, KCNJ15, ISY1, INTS9, LDB3, IL21R, KCNH3, IRS1, ITIH4, KCNJ10, IQGAP2, KCTD10, HTRA3, LCLAT1, LAS1L, KIAA1586, KLHL24, KLF13, ITGA2, INHBA, LARP7, KLB, IER3IP1, JARID2, IDH3A, LAMB4, ELAPOR2, IL18BP, ISL2, IFIT2, KPNA4, HTR7, KIAA1328, ITFG1, IGF2BP1, KALRN, USF3, PATJ, KRT73, IL1RAPL1, IKZF2, ISYNA1, KLF3, KRABD3, KARS1, LAMP2, IFIT3, IK, KCNA7, JMJD1C, KCTD5, KPNA6, KHSRP, KLF12, KCNK7, LARP6, INO80D, IQSEC2, IFI27L1, JTB, KDM1B, KLHL14, ARFGEF3, KLHL5, JPH2, IRAK1BP1, KBTBD4, KDM5B, INTS4, ILF2, LCN10, JAZF1, KCTD18, KCNK9, JAM2, KCNK16, KREMEN1, KIF19, KIF23, KIF26A, INO80, IL20RB, IREB2, IL17RA, INSR, INTS2, DENND11, LARP4B, KIAA1755, IL6R, IGHMBP2, L3MBTL4

Column: DataSheet_1.docx-3-LDLRAD3
Caption: 317 had available survival data. Detailed clinical information of each dataset is provided in **Table S1**  Click here for additional data file
Genes (141): LRRC8A, LLPH, MCHR2, TMT1B, MIER1, LIN7B, MBOAT1, MESD, LHFPL6, LPAR5, MIER3, MDM4, MGAT4B, MEX3B, LIMCH1, MCTS1, LYSMD2, LYPD4, TMT1A, LONRF1, LUC7L, MED13L, MICALL2, MBP, LENG1, MPV17L2, LETM1, MAGOHB, MAPK6, MBNL1, MCM6, MAP2K7, MBTD1, SLC60A1, LIX1L, MED23, MOGAT2, MAFG, MON2, LUC7L2, LRCH3, MED7, MCC, MICAL2, MBD6, MEGF10, MEIG1, MCEE, LEPROT, RIOX2, MEX3A, MAN2A1, LYPD6, MGAT4A, LRRC46, MCHR1, LSAMP, MMRN2, LMF1, MELTF, MOXD1, LMNA, LSM3, MED10, METTL3, LSM11, MAP6D1, LSG1, P3H2, METTL14, MCL1, METRNL, LYNX1, MAP3K8, AFDN, LOXHD1, LIN54, MKLN1, LEO1, LLGL1, MITD1, MED31, MORN1, MEX3D, ETFRF1, LRFN4, LINGO1, LZTFL1, MMAA, OGA, LPCAT2, LEMD2, LRRC57, MAP3K6, LPP, MAPK1, MANEAL, RTL6, LPIN3, MLLT6, MEX3C, MIF4GD, MAN2C1, LRP3, MAP1LC3A, LSM10, MAS1L, LPXN, LRRFIP1, LRRC28, MACF1, MAD2L2, LYRM7, MAD2L1, MARCKS, MFSD6, LY9, LHX6, LRRC8E, MLYCD, LRPPRC, MAFB, MCM8, LIN9, LIMA1, MON1A, MPRIP, LIPH, LRP5, MGAT5B, MEF2D, LMBR1, MAPK8, MMAB, MMP15, MAGI1, LIN37, LRRFIP2, LTV1, MEGF8, MCOLN2

Column: DataSheet_1.docx-3-MPZL2
Caption: 317 had available survival data. Detailed clinical information of each dataset is provided in **Table S1**  Click here for additional data file
Genes (149): NIPA1, NUMBL, PWWP3B, NPW, NTNG2, NUB1, NFATC2, NAIF1, MRPS31, IRAG1, MRRF, MRPL10, NSMCE3, NHLRC3, NES, NDUFC1, MRPS15, NSMCE2, MUSK, MTMR6, NUDCD1, NEFM, MTR, MYO1C, EEF1AKMT1, NAV1, NAPB, MRPL21, NRK, NOVA2, NUMB, MRPL2, NAPG, MTMR12, NAIP, MRPL36, NUDT14, MRPS30, MRPL41, NDUFA2, MTMR9, NCAM1, NCK1, MRPL51, NUDT16, NPFFR2, NSUN2, MYPOP, NIP7, NIPSNAP3A, NKD2, NARF, NUDCD3, MYBL1, MRPL54, NUMA1, NR2C1, NISCH, MRPL14, NOBOX, NARS1, NETO2, NR2F2, NUFIP2, MRPL38, NCSTN, MTAP, NPM1, NLGN3, MYNN, MRPL37, NECAB3, NUP37, MRPL50, NDUFV1, MRPS23, NCDN, NAP1L4, MYO1G, NDRG3, COPS9, NOB1, NCOA7, NDUFB4, NBAS, NOL10, MUC4, NSUN3, NGRN, NAALADL1, NECAP2, NR2C2AP, MREG, NFASC, MRFAP1, NOSTRIN, OAF, NRXN1, NKAPL, NSMCE1, MS4A6A, MTDH, NNMT, NDUFA11, NUP35, NPNT, MSL3, NDUFB9, NSUN6, NUP54, NFIB, MRPS10, MRPS18C, NFXL1, NDUFB10, MRPL32, NUP133, MSN, MRPL1, MSRA, NLK, NSMCE4A, N4BP2, MTIF3, NOTUM, MRAS, NCOA5, MYO5B, MRPS26, NRM, NDUFAF2, NAGS, NOXO1, NADSYN1, NANS, NRXN3, NXPH1, MTRF1, MRPL35, NUCKS1, NONO, NRAP, MTCH2, NDUFB2, NUP93, MYLIP, NFAT5, NOXA1, MRPL20

Column: DataSheet_1.docx-3-OAS3
Caption: 317 had available survival data. Detailed clinical information of each dataset is provided in **Table S1**  Click here for additional data file
Genes (147): POU6F1, PHF5A, POLN, PES1, OR51M1, PARM1, PECR, PATE1, OSTM1, PGBD1, PEX26, PAPOLG, PELI1, OBP2A, PM20D2, PDXK, PEX11G, PARL, PHF11, OSMR, PDK1, OPALIN, PCDH7, PITRM1, PGBD4, PNPLA8, OPA1, PIGK, OGFRL1, TENT4B, PELI3, PFKP, PGAP1, PARVG, PNPLA5, PCSK7, POMGNT1, PCNT, PLCXD2, PDE4A, PGM2L1, PDS5B, OXNAD1, PLG, PDRG1, PLEKHG4, PLAC9, PDPN, PHACTR1, POMP, PIK3C3, PDIK1L, POLR3K, PIGM, OPRK1, POMT2, PLCXD1, PPIE, PLCG2, PGM2, PLEKHA7, OSBPL8, PLEKHG5, PCDHAC2, PHF23, PARS2, OCIAD2, OSBPL11, POLB, OAZ1, PMS1, PAWR, PLPP5, PAPOLA, PCP2, LTO1, OR51B5, POLR2F, PAN3, P2RY8, P4HA3, PON2, PCDHB14, P2RX7, PHIP, OPN5, PGS1, PBOV1, OSBPL5, PCDH10, PDE12, POU2F1, PLAAT3, PAOX, PLSCR2, PNPO, PLEKHA8, PAX9, OVOL1, PIP5KL1, PCID2, PHF13, PGM5, PM20D1, PDE6D, PNRC2, PHRF1, PCNX1, PDE8B, PCDHB3, PIK3AP1, PACSIN2, POGK, PATL1, PIK3R5, PCMTD2, PLEKHB2, PLRG1, PHLDA2, PDE7B, PNKD, PDCD7, POLDIP3, OCLN, PHAX, PLXDC1, PPDPF, OTUD7B, PGK1, PAFAH1B2, PML, OMA1, PEAR1, POLH, PIM3, OFD1, PIK3CG, POLR3E, PEX5L, POLE4, PLXNA2, PHF12, PCDH17, PDZD11, PFKFB1, PCYT1A, PARP10

Column: DataSheet_1.docx-3-PPIL3
Caption: 317 had available survival data. Detailed clinical information of each dataset is provided in **Table S1**  Click here for additional data file
Genes (149): RGS18, RBM41, RBM17, PSPC1, RIC8B, PTAFR, REV3L, PTPN4, PRMT6, RAB23, RBM39, RAB27B, PRKAA1, REXO2, RAB3GAP1, RASGRP3, RHEB, PRKAB2, RAP2B, REXO1, RAP1GDS1, PPOX, RAB7A, PPP1R16B, PTPN5, PRM3, RICTOR, RAPGEF2, RAB30, PPP2R3C, HACD4, RAB2B, PXMP4, RBM6, RBM8A, PPM1D, PTPRS, HACD2, RAD52, PSMC2, RASGEF1C, RBM47, PREX1, REV1, NECTIN1, RAB1A, RAB10, RGS5, RGL3, RALGAPB, REEP3, RHOA, RDX, RHOT1, PURB, PPM1M, RAD54L2, PPP1R9B, RASSF3, PTPN1, RALA, RBM43, PPP1R12C, PRELID1, PSEN1, RBM5, RALGPS1, RAB8B, RFX7, PSD4, PRPF8, RELT, RASAL3, RAI1, RBP2, RGS12, RBM15B, PYGO2, RBM12B, RETNLB, RASL11B, QSOX2, RAVER1, PURA, PRRT2, RANBP9, RAB43, PRKCH, PTCD3, PPTC7, PRRC1, PRKD3, RBMS2, RALBP1, RBM45, RFX1, PURG, RAPGEF6, PPP2R5E, RBPMS, PPP1R14A, QRICH1, PPP1R3F, RBM15, RAB12, RBM22, RHBDD2, RD3, RBM33, RASIP1, PRR15, REM2, PSPH, RDH13, PPP1R3C, PRKD2, PTAR1, PRKCG, RAVER2, RCOR3, RANBP17, PLPBP, PREPL, PTGR2, PSMB7, RASSF9, RABL3, PTPN21, RCCD1, PPP1R3B, SLC66A2, PSTK, RBP1, PRKG1, RFX4, PPP6C, QSER1, PSMA5, NECTIN2, RALGAPA1, RHBDD1, PPWD1, PSD2, RAB11A, RCHY1, PPME1, RASSF8, RDM1, PROKR2

Column: DataSheet_1.docx-3-RILP
Caption: 317 had available survival data. Detailed clinical information of each dataset is provided in **Table S1**  Click here for additional data file
Genes (144): RPL24, SEC63, RSBN1, SCYL2, SHISA4, SEZ6L2, SIN3A, RNF181, RPL6, RNASEH2C, RPP14, SEC16B, SERP2, RRAGC, SATB1, RRM2B, S100A10, SEMA4A, SAP30L, RPS27A, RUFY3, KMT5A, SAMD9L, RNF123, SIK2, RPL18, RPH3AL, RNF183, CARMIL2, SH3TC2, SESN3, RPS6KA4, RNF216, SAMD10, SCFD2, RRBP1, SCN7A, RSL24D1, RPL37, SHROOM1, SEC11C, RPL35A, SGCB, SEMA6D, RTKN, SH3RF1, RUNX2, RPLP1, SCRT1, RNF175, RNF185, RPL7L1, SEMA7A, SAAL1, RPRD2, S100A16, RPUSD1, RNF19A, SAMD8, SCARB2, SEMA6B, RPAIN, ROCK1, RSPH14, SAE1, RNF26, SERGEF, RYBP, RPF2, RPS6KA3, RPS7, SAT2, RNF41, SCFD1, SEC62, RPL27, RPS6KB1, RPA1, RIN2, RNASEH1, SCAMP2, SFPQ, SHKBP1, RNF115, S1PR2, SASS6, RSPH3, RPL15, RPS23, RSF1, SELENOO, SEPSECS, SENP8, SDHAF2, SAMM50, RPL34, OBI1, SEMA4F, RIMS4, SIRT6, SCGB3A2, RPL35, RPS19, RPS25, RREB1, SETDB2, SHF, RNPC3, RSAD2, SBNO1, SDR42E1, RNF40, RIPK4, SECISBP2, SFMBT2, SCOC, RIOK1, SIN3B, SCARA5, SDR16C5, RPL30, RPL19, RNF149, SHISA5, SDF4, RNF157, SIRPG, RNF31, SHPRH, SALL3, RNASE11, RPL10A, SH3KBP1, SALL4, RNF112, RPAP2, SCAMP4, RPS29, RWDD2A, RIMS2, SARM1, RSPRY1, SFT2D1, RPUSD4

Column: DataSheet_1.docx-3-SIX4
Caption: 317 had available survival data. Detailed clinical information of each dataset is provided in **Table S1**  Click here for additional data file
Genes (149): SLC25A2, STT3B, SORL1, SPRED3, SMNDC1, SULT1E1, SLC45A1, SLC25A39, SPATA7, SMU1, SLC31A1, SLMAP, SPATS2, SLC38A5, SLAMF7, STAMBPL1, SMAD9, SLC15A4, SLC25A19, SLC38A10, STRN, STRBP, SMYD4, SOCS6, SLC22A5, SLC1A2, SLC40A1, SLC6A17, SUCNR1, SNX16, SLC26A8, SLC9A1, SNAPIN, SLC39A13, SRRD, SLC35A4, SLC46A1, SLC38A9, SLC29A4, SUDS3, SON, SLC25A46, SSC4D, SPART, SP100, SSTR1, SPACA3, SRGAP1, STK36, SNX3, SNX2, SLC35E1, SRP68, SMAD1, SPRN, SLC7A3, SPEM1, SLC41A3, SLC35F1, SNIP1, STK10, SPNS2, SLC25A15, SLC25A36, SSR3, SLC9A9, SP1, SLC45A4, STX7, SLC30A9, SNX12, SLC27A4, SOCS3, STMN3, SLC9A5, SLC23A3, SNTN, SNAP29, STRADB, ST3GAL2, SNX5, SMURF2, SLC6A2, SLC35A3, SLC30A1, SPAG7, STX3, STK11, SUFU, SPOP, SPNS1, SOAT1, SLC35C1, SLFN11, SLC12A9, SNX22, SLC26A6, SMC6, SLC7A6OS, SLC30A2, ITPRID2, SLC19A3, SUB1, SOCS4, SLC19A1, STAB2, SPATA19, SORBS1, SLCO3A1, SNRPA1, SLC30A7, SMUG1, SLC44A1, SUMF1, SPAG16, MTREX, STX6, SNX14, SKAP2, SLC35H1, SLC28A1, SPIN1, AFG2A, ST8SIA3, STYX, SP8, SLC25A28, SPRYD4, SRXN1, SPAG9, SPSB4, SLC38A11, SLAIN1, SQSTM1, STAC3, SSBP4, STOX2, STK16, SLC30A6, SLC2A9, SLC13A2, SLC25A26, STK4, STK11IP, SLC36A4, SLFN5, SNRNP200, SLC38A7, SMARCE1

Column: DataSheet_1.docx-3-SUMF2
Caption: 317 had available survival data. Detailed clinical information of each dataset is provided in **Table S1**  Click here for additional data file
Genes (147): TMEM143, SYS1, TIMM23, TMEM219, DYNLT2B, TIPE2, SYNE2, TBC1D22B, THYN1, TFRC, TFAM, TIMP2, TM7SF3, SYT3, TMEM54, TMEM218, TLK2, NEMP2, TAPT1, TNIP2, SUPT16H, TMEM33, TMEM87A, TMF1, TMEM216, TLR9, TBC1D2B, TMEM9B, TLCD4, TGFBRAP1, TMCC3, TFDP2, TEX264, TMEM50B, TMEM42, TLN2, TM2D2, TANK, THSD7B, TMEM203, SYNPO2, TCF19, TMEM120A, TCFL5, TMUB1, TAS2R45, SUSD3, TFEC, TAF1, TACSTD2, SYT7, TNIP1, TMEM141, SVEP1, TMPRSS13, TMEM200B, TMEM43, TINAG, TCEA3, TMEM106B, TMBIM4, KMT5C, TINF2, TBX18, TMEM207, STING1, TCTN2, TOM1L2, TBC1D15, TBX1, TNFRSF11A, TNFRSF10C, SYCN, TMEM44, TIGD7, TCOF1, TEX13A, TMTC1, TM6SF2, TNS3, TMEM134, TMEM170B, TAF8, TMEM170A, THAP6, TMEM8B, TMEM119, TACC1, PIP4P2, TFB1M, TMEM41A, TMEM14B, THAP9, TMEM70, TMEM59, TMEM168, TFDP1, THEM4, TMED4, TCEAL3, TMEM91, TEAD1, TMEM18, TMEM68, TMEM129, SVOP, TMEM61, TMEM176B, TIGD5, THNSL2, TMEM9, TMEM14C, TAF13, PACC1, TCF21, TNRC6A, TBC1D1, TLR7, THBD, TGFBR3, TMEM169, THOC2, TAF10, TEP1, TIGIT, TMEM128, TCP10L, TARS1, TMEM192, TAF6L, TAF15, TMEM60, ELOB, TMEM62, TAGLN, TMEM138, DYNLT2, THRAP3, TMEM71, TMX3, TNPO2, TECTA, TAOK1, SURF6, TET1, TMEM171, TMEM229B

Column: DataSheet_1.docx-3-TOR1AIP1
Caption: 317 had available survival data. Detailed clinical information of each dataset is provided in **Table S1**  Click here for additional data file
Genes (145): USP38, TSHZ1, WBP11, TRAP1, TSPYL6, IFT56, DYNC2I2, VANGL1, UBXN2A, UBQLN2, TPD52L3, USP42, TRIM56, USP7, UBE2Q1, TRNT1, WDR13, TPR, TRAF6, WDR27, WDR19, UBE2G2, WDR59, TRIM41, UBE2Z, VSTM1, TRIM8, TXNDC15, VPS26B, UNC5C, UEVLD, URM1, UCHL5, TXNDC17, TUG1, WDR24, UHMK1, VPS26A, VASH1, WDR6, TRIM47, TRUB2, TXNDC16, TRAFD1, UBE2B, USP47, UBE2K, TRPV2, UBA5, WDR54, TUBD1, CFAP70, TTC5, TRDMT1, WDR41, TRIM2, TOR3A, WDR37, USP30, TPM1, TSPAN18, VPS35, USP9X, UHRF2, UTP23, TTC14, TSNARE1, UBE2G1, VAV2, TPMT, TRIB1, TP53AIP1, TRIP11, UFM1, UBE2E2, UBA2, TRIM5, UBTF, WDR36, UNK, TUBGCP5, VSIG2, USP16, TSEN54, UNC5B, UBA6, TRIM46, VPS41, TPBG, USP31, VPS33A, TTC27, TSPAN11, TRAF1, TRIM35, TSC22D2, USP3, TTYH2, VPS25, TXNDC12, UBFD1, VPS13A, VASN, U2AF2, WDR55, UFSP1, UNC13D, TRIP12, UBE2Q2, VPS8, TRPC4, UBE2U, TUBGCP6, U2AF1L4, UBR4, UTP6, TRIM4, TRIM6, VGLL2, UTP11, BUD23, TRIM62, UBQLNL, TSEN2, TRIM13, USP40, TRPS1, TTL, TPM3, ULK3, TPCN2, TUFM, UCKL1, WASF2, TRIM67, USP37, TRARG1, UBLCP1, VPS18, TOR1AIP2, UXS1, UBIAD1, UQCRC2, TTPAL, TRPT1

Column: DataSheet_1.docx-3-WDR60
Caption: 317 had available survival data. Detailed clinical information of each dataset is provided in **Table S1**  Click here for additional data file
Genes (148): PTGR3, ZMIZ1, ZNF395, ZNF655, ZMYM6, NSD3, ZNF512, ZDHHC1, ATP23, ZNF667, ZKSCAN2, ZNF414, ZMYND12, ZFYVE1, WDR86, ZNF615, TSLIG1, ZNF566, ZDHHC22, ZBTB43, ZNF439, ZHX1, ZNF124, YY1, ZNF354C, ZNF425, ZNF621, WNK1, WNT9A, ZNF416, ZC3H10, ZNF358, ZDHHC4, ZNF529, WSCD2, ZBTB4, YPEL3, ZNF431, ZBTB47, ZFHX3, ZNF451, ZCCHC17, ZNF326, ZNF628, ZBTB37, ZKSCAN3, ZNF33A, ZNF462, WFDC3, ZNF264, ZNF436, ZNF324B, XPO5, ZNF25, ZNF253, ZC3H13, ZFYVE27, WNT8A, ZNF672, ZNF221, ZNF260, ZNF346, ZNF276, ZNF347, WIPF2, ZNF362, ZNF233, ZNF521, ZFP62, ZNF18, ZIC4, ZBTB38, ZER1, YPEL5, ZDHHC23, ZNF148, RBSN, ZNF581, ZBTB2, ZNF213, ZC3HC1, ZNF649, ZNF551, WDSUB1, ZMAT3, YIPF5, ZNF606, ZFP82, ZC3H12B, ZAN, ZFYVE28, TUT7, ZBTB9, XPOT, ZFAND2B, ZNF280B, XIAP, ZCCHC2, YIPF4, ZNF544, ZIC1, ZDHHC5, ZNF507, XPO1, ZC3H8, YTHDC1, ZNF608, ZNF470, ZCCHC9, ZNF536, YWHAH, ZNF559, ZBTB10, ZNF281, ZNF598, ZDHHC14, ZCCHC7, ZNF616, ZNF317, ZC4H2, ZNF254, ZNF664, ZBED5, ZKSCAN1, ZFAND2A, ZMAT2, ZNF341, ZFYVE21, ZNF404, ZNF641, XPNPEP1, ZC3H6, ZDHHC13, XPO4, WDR81, WRNIP1, ZNF557, ZNF302, ZNF582, ZBTB33, ZBTB11, ZNF668, ZNF207, DNAI4, ZNF319, ZNF653, ZC3H4, ZNF532

Column: DataSheet_1.docx-4-Gene
Caption: 317 had available survival data. Detailed clinical information of each dataset is provided in **Table S1**  Click here for additional data file
Genes (20): SCFD1, PCNT, DDX54, ANKRD16, CAB39, MIF4GD, NDUFAF2, ARAP1, ZNF436, MCM6, L2HGDH, MRPL14, SPIN1, ZNF830, DCTN5, MAPK8, TMEM203, MCL1, SNX2, OBI1
